Paper: PMC9837941
Source: Rummagene, which extracts columns of genes from supplementary tables. Genes are given as human symbols even where the study used another organism, and not in the table's order.

Column: 40478_2023_1504_MOESM2_ESM.xlsx-ST1_Samples_overview-Amplification_rec
Caption: MB were selected for the investigation of their paired transcriptome profiles. The cohort included **2**  Additional file 2. Supplementary Tables. Table S1: Detailed annotation of target tumors cohort. Table S2: List of DEGs between primary and relapse cases in MB SHH filtered on min adj. p-value 0.05. Table S3: GO analysis of DEGs between MB SHH primary and relapse cases with a focus on KEGG annotation. Table S4: List of DEGs between primary and relapse cases in MB G3/4 filtered on min adj. p-value 0.05. Table S5: GO analysis of DEGs between MB G3/4 primary and relapse cases with a focus on KEGG annotation. Table S6: Results of multivariate analysis of OS for relapsed set Group 3/4 MB (n = 196)
Genes (6): CDK6, MSH6, MYC, MYCN, PPM1D, TERT

Column: 40478_2023_1504_MOESM2_ESM.xlsx-ST1_Samples_overview-Mutations_primary; 40478_2023_1504_MOESM2_ESM.xlsx-ST1_Samples_overview-Mutations_recurrent
Genes (6): MLH1, PRKAR1A, PTCH1, SMO, SUFU, TP53

Column: 40478_2023_1504_MOESM2_ESM.xlsx-ST2_MB_SHH_DEGs-Gene
Genes (517): A2M, A4GALT, AAGAB, ABCB7, ABCC9, ABCD2, ABCD3, ABCE1, ABHD13, ACSBG1, ACTL6A, ADAMTS18, ADGRF5, ADGRL4, ADORA2B, ADSS2, AGA, AGAP4, AGPS, AHCTF1, AHCYL1, AIDA, AIMP1, AKNAD1, ALG11, ALG8, ALKBH4, AMZ2, ANAPC4, ANGEL2, ANGPT2, ANLN, ANO1, ANP32E, ANTXR1, APLN, APLNR, APOD, APTX, AQP4, AQR, ARHGAP42, ARHGAP5, ARL13B, ARL6, ARRB2, ATCAY, ATG3, ATG4A, ATPAF1, ATR, B3GALNT2, BAZ2A, BBS2, BCAP29, BCKDHB, BCL2, BCL9L, BET1, BRCC3, BRD1, BRWD3, BSDC1, C11orf65, C12orf75, C1QTNF4, C1orf115, C1orf146, C1orf54, C8orf82, CACNG2, CACNG7, CACYBP, CALR, CALU, CAMSAP1, CATSPERT, CBX8, CCDC177, CCDC47, CCL2, CCSER1, CD34, CD99, CDH4, CELF2, CELF5, CELSR3, CENPK, CENPL, CEP68, CFAP97, CHST2, CHURC1, CIART, CIB2, CITED2, CMC2, CMSS1, COG6, COIL, CPSF2, CPT2, CREBBP, CRY1, CSNK2A1, CTIF, DARS2, DBNDD2, DDR2, DEDD2, DENND1A, DENND6B, DEPDC4, DESI2, DHRSX, DISP3, DLG1, DNAJB11, DNAJC10, DNAJC19, DNAJC28, DNAJC30, DOCK1, DPM1, DRC2, DRC8, DSCAM, DUSP8, DYRK1B, EDEM3, EDN1, EFNB3, EGLN3, EHD1, EIF5A2, EIF5B, ELK1, ENTREP1, EPRS1, ERI2, ETNPPL, EVI2A, FAABTP, FAIM, FAM110A, FAM3C, FAM53C, FASTKD3, FBXO4, FGFBP3, FKBP3, FKBP9, FLT1, FLVCR1, FSAF1, FSIP2, GAPVD1, GAS1, GATM, GBE1, GBP3, GCNT2, GCNT7, GCSH, GEMIN4, GET4, GGT1, GJA1, GNAZ, GNPDA1, GPAM, GPATCH4, GPR37L1, GPT, GRB10, GRIK2, GRM7, GTF2A2, GTF3C3, GTF3C5, GTF3C6, GTPBP4, HAUS2, HBA1, HEPACAM, HIRA, HK2, HLTF, HMG20A, HNRNPA3, HPRT1, HPS3, HPS6, HSF4, HSP90B1, HSPA4, HSPB8, HTATSF1, IARS2, IBTK, IFIT1, IGF1R, IGF2, IGFBP7, INO80B, INPP5E, INPP5K, IPO8, IQCN, IRS2, ITCH, ITGA1, ITGA2, ITGB1, JARID2, KBTBD12, KCNA3, KCNB1, KCNB2, KCNH7, KCNJ10, KCNJ8, KCNK12, KCNK7, KDM6B, KIF5B, KLHL22, KLHL5, KPNA1, KTN1, KYAT1, LAMA4, LCMT2, LMLN, LMTK3, LRRC36, LRRC4B, LSM5, LYPLAL1, MAGT1, MAP2K5, MAP3K7, MAPDA, MAPK13, MAPK8IP2, MBD4, MCCC2, MED15, METTL5, MEX3D, MISO1, MIX23, MKNK2, MOCS2, MORC2, MPG, MRAS, MRM3, MRPL39, MRPS22, MSANTD4, MT-ATP6, MT-ATP8, MT-CO2, MT-ND4, MT-ND5, MT-ND6, MTHFD1, MTM1, MTMR3, MTSS1, MXRA5, MYH7, MYOF, NAA50, NACAD, NAE1, NBPF1, NCBP2, NEK7, NEMP2, NES, NEUROG1, NFIA, NIF3L1, NLK, NME1, NOVA2, NPAS3, NPHP3, NPIPB7, NSL1, NTRK2, NUP133, NUP155, NUP37, NUP43, NUP88, NXT2, NYAP2, NYNRIN, OCRL, OR10A5, OR2C1, OR2D2, OR2D3, OR9A2, OSTM1, OTUD1, PALM, PALS1, PARD6G, PARG, PARL, PATZ1, PBXIP1, PCBP3, PCCB, PCDHGA3, PDCD10, PDIA3, PDZD11, PDZK1, PEG10, PEX19, PGAP4, PHAX, PIGX, PILRA, PLAAT1, PLCXD1, PLD2, PLEKHB1, PLP1, PLS3, PMM1, POGLUT1, POLR3GL, PON2, POPDC1, PPIL2, PPP1R14A, PRCP, PRELID3B, PRELP, PRR4, PSMD14, PTAR1, PTGDS, PTPN11, PUS10, QSOX2, RAB23, RAB3D, RAB3GAP2, RAB4A, RAD51C, RADIL, RALGDS, RAPGEF1, RASA3, RASSF8, RB1, RBP1, RCN2, REEP3, RERG, REXO1, RFT1, RGCC, RHEB, RHEBL1, RNASEH1, RO60, RPAIN, RPF2, RPL35, RPL36A, RTF2, RYK, SAMD5, SAR1B, SCCPDH, SCRT1, SDC4, SDCCAG8, SEC63, SEMA3B, SEMA4D, SENP1, SEPSECS, SEPTIN7, SERBP1, SERPINF1, SGSM3, SHC3, SHCBP1, SLC16A1, SLC19A1, SLC25A43, SLC25A6, SLC2A2, SLC30A1, SLC35A3, SLC35B4, SLC7A11, SLC9B1, SLCO1A2, SMAD1, SMG6, SMYD3, SMYD4, SNX4, SPARC, SPARCL1, SPATS2L, SPINK9, SPPL2A, SPRTN, SRBD1, SRP9, STAM2, STX18, STYX, SURF6, SUZ12, SYNGR1, TAF1B, TAPBP, TAS1R3, TBC1D31, TBC1D8, TBC1D9, TBCE, TCEAL3, TFB2M, TFIP11, TGDS, TGFBI, THAP3, THAP7, TIGD4, TIRAP, TJP1, TM4SF18, TM9SF3, TMED2, TMEM106C, TMEM121B, TMEM200C, TMEM231, TMEM255A, TMEM45A, TMX2, TNRC6B, TOM1, TOM1L1, TOP1, TOR1AIP2, TPMT, TRAF2, TRIM37, TRIO, TRMT5, TSEN15, TSHZ1, TSNAX, TSPYL4, TWF1, TWF2, UBA5, UBE2K, UBE2V1, UBLCP1, UCHL5, UCN, UEVLD, UROS, USP11, USP40, UTP15, VAMP4, VAV2, VPS28, VPS51, WASHC3, WDHD1, WDR49, WDR53, WDR81, WDR89, XAF1, YAP1, ZBBX, ZBED4, ZBTB17, ZBTB22, ZC3H3, ZER1, ZFAND6, ZFP1, ZNF12, ZNF132, ZNF215, ZNF250, ZNF264, ZNF414, ZNF454, ZNF484, ZNF521, ZNF619, ZNF687, ZNF70, ZNF704, ZNF821, ZNHIT6

Column: 40478_2023_1504_MOESM2_ESM.xlsx-ST4_MB_G34_DEGS-Gene
Genes (1254): A2M, AAGAB, AAK1, AASDH, AASS, ABCC3, ABCF2, ABHD14B, ABO, ACAA2, ACADL, ACAN, ACAP1, ACKR1, ACKR4, ACKR5, ACMSD, ACOT9, ACP1, ACSBG2, ACTA2, ACTN1, ACTN4, ACVRL1, ADAM12, ADAM21, ADAMTS14, ADAMTS4, ADAMTS9, ADCY3, ADGRA2, ADGRF5, ADGRG4, ADGRL4, ADH4, ADI1, AFDN, AGBL2, AGBL4, AGPAT2, AHSA1, AIM2, AK8, ALDOB, ALMS1, AMY2B, ANGPTL3, ANGPTL7, ANKAR, ANKRD31, ANKRD42, ANKRD7, ANLN, ANO10, ANO6, ANXA2, ANXA5, ANXA6, AOC2, AOC3, AP1S3, AP4S1, APOBEC3H, ARAP3, ARG1, ARHGAP17, ARHGAP31, ARHGDIA, ARHGDIB, ARHGEF15, ARHGEF17, ARHGEF33, ARL13A, ARL13B, ARL6, ARMC2, ARMC3, ARMC9, ARPC1A, ARPC2, ARPC5L, ARR3, ART4, ASB14, ASB15, ASGR1, ASPRV1, ASTE1, ATF4, ATP5MG, ATP6V0C, ATP7B, ATRNL1, AVPR1A, AWAT1, B2M, BACE2, BAIAP2L2, BBS9, BCAM, BCAS4, BCL9, BDNF, BGN, BLCAP, BNC1, BPTF, BRD2, BTBD18, BUD31, BZW2, C10orf105, C11orf24, C11orf58, C11orf96, C15orf40, C17orf78, C1QA, C1QTNF7, C1orf174, C1orf198, C3orf18, C3orf49, C4BPA, C5, C9orf40, C9orf57, C9orf72, CA1, CA10, CABP5, CACNA1A, CADPS2, CALB2, CALCRL, CALR, CALU, CAMKV, CAMLG, CANX, CAP1, CAPNS1, CAPRIN2, CAPS2, CATSPER2, CATSPERE, CATSPERG, CAV1, CAVIN1, CBFB, CC2D2A, CC2D2B, CCDC122, CCDC146, CCDC148, CCDC171, CCDC177, CCDC198, CCDC28B, CCDC3, CCDC30, CCDC38, CCDC39, CCDC47, CCDC7, CCDC70, CCDC8, CCDC86, CCDC91, CCN2, CCNH, CCPG1, CCT5, CCT6A, CCT7, CCT8, CD14, CD160, CD248, CD34, CD63, CD9, CD93, CDCA7L, CDH11, CDH5, CDH7, CDHR3, CDK12, CDK6, CDKL1, CDKN2C, CDR2L, CEACAM1, CEBPG, CELA2B, CENPN, CERKL, CERS3, CFAP141, CFAP157, CFAP221, CFAP43, CFAP44, CFAP47, CFAP54, CFAP69, CFAP91, CFL1, CHAC2, CHCHD3, CHD9, CHN2, CHRM3, CHST15, CIMIP7, CKAP5, CKS2, CLEC14A, CLEC4A, CLEC5A, CLIC1, CLN5, CLTA, CLUL1, CMTR2, CNN3, CNTN1, CNTN4, CNTN6, COL12A1, COL14A1, COL15A1, COL4A1, COL4A2, COL4A3, COL5A2, COL5A3, COQ6, COX14, COX4I1, COX7B, CP, CPB2, CPEB2, CPLX4, CPO, CPSF3, CREBL2, CRIM1, CRLF3, CRYBA1, CRYGS, CSPG4, CST7, CSTB, CTNNA1, CTSB, CTTNBP2, CUBN, CXCL17, CYB5D1, CYCS, CYFIP1, CYP2A6, CYP2A7, CYP2R1, CYP3A5, CYP3A7, DAO, DAPK1, DBNL, DCAF4L1, DCAF5, DCDC1, DCP1B, DCTD, DDHD1, DDX21, DENND2C, DHCR24, DHFR, DIO1, DIPK2B, DIRAS3, DLL4, DNAAF11, DNAH10, DNAH6, DNAH7, DNAI1, DNAI7, DNAJA1, DNAJA3, DNAJB11, DNAJB7, DNMBP, DOK7, DOP1A, DORIP1, DPF3, DPP4, DPPA5, DRC2, DRC3, DSG2, DTX3L, DUSP18, DUSP6, DUT, DYNC2I1, DYNLL1, DYNLT2, DYNLT2B, DYSF, DZIP1, E2F3, EAF2, ECSCR, ECT2L, EDF1, EDNRA, EEF1B2, EFCAB13, EFCAB14, EFCAB6, EFHB, EFHC1, EFHD2, EGFL7, EGFL8, EHD4, EID1, EIF2D, EIF2S3, EIF3B, EIF3D, EIF4B, EIF4G1, EIF4H, ELOVL5, EMCN, EMILIN1, EMP1, ENO1, ENOPH1, ENPEP, ENTPD3, ENY2, EPB41L4B, EPHB4, EPM2AIP1, ERC1, ERC2, ERCC6L, ERVFRD-1, ERVW-1, ESM1, ESYT1, ETS1, ETS2, EXOC3L2, EXOC6B, EXPH5, EZH1, FAAH2, FAM135A, FAM186A, FAM81B, FAM86B2, FANK1, FARS2, FBL, FBLN2, FBXL13, FBXL5, FBXW10, FCGR1A, FCGR3A, FEZF1, FGF14, FGF23, FIGLA, FIMP1, FKBP10, FKBP1A, FKBP9, FLI1, FLNA, FLOT1, FLRT3, FMO5, FN1, FNDC1, FOXE3, FRMPD1, FRRS1L, FSD2, FSIP1, FSIP2, FSTL1, FUT2, FXN, FXR1, FXYD2, FXYD5, FZD4, G3BP1, GABBR2, GABRE, GADD45A, GALNT8, GALNT9, GAPDHS, GARIN2, GCA, GCC1, GCM2, GDI2, GEMIN5, GJA4, GJC3, GK3, GLE1, GLIPR1L1, GLIS3, GLRB, GLS2, GLTPD2, GNL2, GNL3, GNRHR, GOLGA8H, GOLIM4, GOLM1, GPANK1, GPAT2, GPN1, GPR139, GPR171, GPR19, GPR35, GPR52, GPR87, GPRASP1, GRAMD2A, GRIA2, GRID2, GRSF1, GRTP1, GSDMD, GTF2IRD2B, GTPBP4, GUK1, GYPE, H1-4, H2AX, H3-4, HADHA, HARS1, HCN1, HDGF, HEATR4, HECTD2, HENMT1, HFM1, HIC1, HIRIP3, HIVEP3, HLA-A, HLA-B, HLA-E, HLF, HM13, HMGB1, HMGN4, HNRNPA1, HNRNPAB, HNRNPD, HNRNPF, HNRNPH3, HOGA1, HPS3, HR, HS3ST2, HSD17B11, HSP90AB1, HSP90B1, HSPA5, HSPA8, HSPD1, HSPG2, HYAL1, HYCC2, HYDIN, HYOU1, ICAM1, IDNK, IER3IP1, IFI27, IFNL1, IFT70A, IGFBP3, IGFBP4, IKZF4, IL1R1, IL32, IL3RA, IL5, IL7, IMPACT, INF2, INO80D, INTS6L, INTU, IQCC, IQCH, IQGAP1, IQUB, IRX1, ITGA1, ITGA5, ITGB1, ITPRID2, ITPRIPL1, JADE3, JAG1, JAG2, JAM3, JCAD, KALRN, KATNIP, KBTBD7, KCNC1, KCNC3, KCNE4, KCNH7, KCNH8, KCNJ3, KCNJ8, KDM4C, KHSRP, KIAA0753, KIAA0825, KIAA1143, KIF16B, KIF21A, KIF9, KIRREL1, KL, KLB, KLF12, KLHL10, KLHL13, KLHL41, L3MBTL1, LAMA4, LAMC1, LAP3, LDHA, LDHAL6A, LECT2, LETM2, LGALS1, LGR4, LHX1, LIAT1, LIMS1, LIN52, LINGO2, LINS1, LIPJ, LIPT1, LMLN, LMNTD1, LMOD2, LOX, LPXN, LRRC23, LRRC32, LRRC37A, LRRC37A2, LRRC37A3, LRRC37B, LRRC59, LRRC9, LRRD1, LYSMD4, LYST, MAF, MAMDC2, MAMLD1, MANF, MAP2K3, MAP3K15, MAP4K4, MAPK15, MARCHF4, MASP2, MATCAP2, MATN3, MBD5, MCAM, MCM3, MCM7, MDH1B, MEA1, MED31, METTL25, METTL6, MGME1, MILR1, MISO1, MKRN2OS, MLH1, MMP2, MMP21, MMP28, MMRN2, MND1, MOK, MPZL1, MPZL2, MRC2, MRPL11, MRPL23, MRPL32, MRPL33, MRPL47, MRPL9, MRPS21, MRPS27, MSN, MSRA, MSS51, MTAP, MTDH, MYDGF, MYL12A, MYO1B, MYO1C, MYO1D, MYO5A, MYO5B, NAA16, NACA, NAP1L2, NAP1L4, NAPSA, NARS1, NBEA, NBEAL1, NBPF9, NDE1, NDUFS5, NDUFS6, NDUFV3, NEBL, NECTIN1, NECTIN2, NEK10, NEK11, NELL1, NES, NEUROD1, NIBAN1, NID1, NKTR, NLGN1, NLRC3, NLRC4, NLRP14, NME9, NOLC1, NOP56, NOS3, NOTCH3, NOTCH4, NOXRED1, NPHP1, NPIPA1, NPIPB11, NPIPB5, NR1I3, NRDE2, NRP1, NTNG1, NTNG2, NUCB1, NUDC, NUDT10, NUP210L, NUTM2E, NXPH3, OAF, OAS1, OGA, OLFM1, OLFML1, OLFML2A, OLFML2B, OLFML3, ONECUT2, OPCML, OR13C3, OR13D1, OR2AK2, OR2L2, OR2L3, OR2L5, OR2L8, OR6A2, OR6F1, ORM2, OSBP, OST4, OTOR, P4HA1, P4HB, PA2G4, PABPC4, PAPOLB, PARP1, PATJ, PCDH12, PCDH17, PCDH18, PCDHB14, PCDHB7, PCDHB8, PCDHGA1, PCDHGA2, PCDHGA3, PCDHGA5, PCDHGA6, PCDHGA7, PCDHGA8, PCDHGB1, PCDHGB2, PCDHGB3, PCDHGB4, PCDHGB6, PCLO, PCMTD2, PCNP, PCOLCE, PDAP1, PDC, PDCD1LG2, PDE1C, PDE4DIP, PDE6C, PDGFRB, PDIA3, PDIA4, PDIA6, PDLIM1, PDS5B, PDZK1, PEAR1, PENK, PEX12, PFDN1, PFDN2, PFDN5, PFDN6, PGBDF, PGGHG, PGK1, PGRMC1, PHB1, PHB2, PHC3, PHLDA3, PIGB, PIH1D2, PIPOX, PKDREJ, PLCD4, PLCH1, PLEKHA5, PLET1, PLPP4, PLS3, PLVAP, PLXND1, PMEPA1, PNP, POC1A, PODXL, POGK, POLE3, POU5F1B, PP2D1, PPA1, PPIA, PPIB, PPIF, PPIP5K1, PPM1G, PPP1R17, PPP1R3B, PQBP1, PRDM10, PRDM2, PRDX4, PRH2, PRKCSH, PRKN, PRND, PROCR, PROKR2, PRRT4, PRSS12, PRSS48, PSD4, PSG8, PSMA5, PSMC3, PSMG3, PTCHD1, PTGFRN, PTN, PTPN20, PTPRD, PTPRO, PTRHD1, PTTG1IP, PURG, PVRIG, PXDC1, PZP, RAB10, RAB1B, RAB3D, RAB41, RAD9B, RAET1E, RAI14, RALA, RALGAPA1, RALGAPA2, RALGPS1, RAMAC, RAMP2, RAMP3, RAN, RANBP17, RAP1A, RAP2A, RAPGEF4, RARRES2, RASGRP1, RASGRP3, RAVER2, RBFOX1, RBKS, RBM3, RBM8A, RBMX2, RBP2, RCAN3, RCC1, RCC2, RCN1, REC114, RELN, REXO4, RGL4, RGPD1, RGS10, RGS17, RGS22, RGS5, RGS6, RHOA, RHOB, RHOF, RHOJ, RIMKLB, RIPK2, RIT2, RMDN2, RNASE1, RNASEH1, RNF133, RNF148, RNF169, RNF212, RNF7, RNGTT, RNPC3, RNPS1, ROBO4, ROPN1B, RPL11, RPL12, RPL22, RPL23, RPL24, RPL26, RPL27A, RPL35, RPL36, RPL36AL, RPL37, RPL39, RPL41, RPL7, RPL7A, RPL8, RPS15A, RPS18, RPS20, RPS23, RPS25, RPS3, RPS3A, RPS6, RPS7, RRBP1, RRH, RRM1, RRM2, RRP1, RSL1D1, RSPH4A, RSU1, RTL5, S1PR3, SAC3D1, SACK1D, SAE1, SAMD15, SAMD3, SAP30, SAP30L, SAXO2, SCAF8, SCAPER, SCARF1, SCGN, SCN1A, SCN8A, SDE2, SDF2L1, SEH1L, SELENOF, SELENOS, SELENOV, SEMA5A, SENP7, SERBP1, SERPINE3, SERPINH1, SERPINI2, SETD7, SETMAR, SF3A3, SFRP2, SHC1, SHCBP1, SHROOM1, SHROOM4, SIDT1, SIPA1, SKIDA1, SLC10A1, SLC13A3, SLC16A7, SLC16A9, SLC19A2, SLC22A4, SLC24A2, SLC24A4, SLC24A5, SLC25A30, SLC25A51, SLC26A5, SLC28A2, SLC29A1, SLC2A2, SLC30A1, SLC35D1, SLC35F4, SLC35G5, SLC38A6, SLC39A7, SLC3A1, SLC4A10, SLC4A9, SLC6A4, SLC7A7, SLC8A3, SLC9A8, SLIRP, SLIT2, SLX9, SMAD9, SMIM15, SMIM17, SMIM22, SMOC2, SNAI2, SNAP91, SNAPC5, SNRPD1, SNRPD2, SNRPE, SNW1, SNX12, SNX5, SOSTDC1, SOX15, SOX17, SOX18, SPAG6, SPAG8, SPARC, SPATA31H1, SPATA46, SPATA6L, SPEF2, SPHKAP, SPICE1, SPINK13, SPINK7, SPINK8, SPINK9, SPRED1, SPRED2, SPTAN1, SPTSSB, SRF, SRGAP3, SRPRA, SRPRB, SRSF3, SRSF7, SSBP2, SSRP1, ST13, ST6GAL2, STAB1, STAMBP, STARD13, STARD7, STEEP1, STH, STIP1, STK32A, STPG1, STPG2, STX19, STXBP1, STXBP4, STXBP5L, SUGP1, SUMF2, SUMO4, SYAP1, SYCP3, SYNE1, SYT2, SYT4, TAGLN, TAS2R10, TAS2R13, TAS2R14, TAS2R19, TAS2R20, TAS2R30, TAS2R31, TAS2R4, TAS2R42, TAS2R46, TAS2R5, TAS2R50, TBL2, TCEAL8, TCEAL9, TCN1, TCP11, TCTN2, TDRD6, TEAD3, TEAD4, TECTA, TEK, TENM1, TEX55, TFAP2E, TGFB1I1, TGOLN2, THBD, THY1, TIE1, TIMCC, TIMM10, TIMM21, TIMP2, TINAGL1, TLE1, TLL1, TLN1, TMC2, TMED9, TMEM108, TMEM232, TMEM243, TMEM255A, TMEM266, TMEM45A, TMEM67, TMPRSS11A, TMPRSS11D, TMPRSS11F, TMSB4X, TMSB4Y, TNFAIP6, TNFRSF10B, TNFRSF14, TNFRSF17, TNFRSF21, TNIP1, TNRC6B, TNS3, TOMM20, TOMM20L, TOR1AIP2, TOX, TP53, TPH1, TPM4, TRAF1, TRAM1L1, TRANK1, TRAPPC1, TRAPPC9, TRDMT1, TRH, TRHDE, TRIR, TRMO, TRPC5, TRPC7, TSC1, TSHZ2, TSLIG3A, TSPEAR, TSPYL6, TTC14, TTC23L, TUBD1, TUFM, TXNDC12, TXNDC5, TYMS, UAP1L1, UBE2T, UBN2, UCP1, UFC1, ULK4, UNC13C, UNC80, UPK3B, UPP2, UQCRH, USP17L2, USP17L7, USP43, USP44, USP51, USP9Y, UTP11, UVRAG, VARS1, VASN, VCL, VCX, VN1R1, VPS13B, VPS13D, VTCN1, VWA1, VWF, WBP2NL, WDR1, WDR17, WDR31, WDR49, WDR93, XKR6, YARS2, YBX3, YWHAH, ZBBX, ZBTB32, ZBTB37, ZC2HC1C, ZC3HAV1, ZC3HAV1L, ZCWPW2, ZDHHC9, ZFC3H1, ZFHX2, ZFP2, ZFP28, ZMAT3, ZMYM2, ZMYM5, ZMYM6, ZNF117, ZNF175, ZNF19, ZNF197, ZNF222, ZNF233, ZNF251, ZNF274, ZNF280B, ZNF318, ZNF331, ZNF350, ZNF367, ZNF404, ZNF483, ZNF487, ZNF512, ZNF518A, ZNF532, ZNF534, ZNF540, ZNF543, ZNF544, ZNF546, ZNF552, ZNF554, ZNF555, ZNF556, ZNF57, ZNF584, ZNF75A, ZNF763, ZNF780B, ZNF790, ZNF823, ZNF829, ZNF878, ZNF880, ZNF99, ZNHIT3, ZZEF1
